Source: Rummagene, which extracts columns of genes from supplementary tables. Genes are given as human symbols even where the study used another organism, and not in the table's order.

Genes (5): ARHGDIB, LMNB1, PECR, PLA2R1, PRKCZ
Column: fimmu-09-03002.nxml--Protein
Caption: included 8 of the 14 non-HLA targets we selected (Agrin, ARHGDIB, Endorepellin (C-terminal part LG**3**)  Correlation between the baseline calculations of our direct- and HaloTag-coupled multiplex assay to the commercially available Autoantibody assayAgrinARHGDIBLMNB1PLA2RPRKCZVimentinARGHDIBEndorepellin (LG3)PECR

Paper: PMC6315148
